Source: Rummagene, which extracts columns of genes from supplementary tables. Genes are given as human symbols even where the study used another organism, and not in the table's order.

Genes (24): TBXT, GGT1, FOXC2, OSR2, FZD2, MIXL1, SOX17, BTG1, FOXC1, SP5, FOXJ1, WNT8A, PTGS2, LHX1, ZIC3, SALL1, IRX1, GATM, FOXA1, FRZB, BMP2, LIN28A, CER1, OTX2
Column: 41598_2021_93524_MOESM6_ESM.xlsx-cluster_C_node-Supplementary_Table_S5_Detail_information_of_nodes_and_edges_in_PPI_network_Nodes_tables_and_edges_tables_were_listed_as_separate_sections
Caption: Supplementary Information 6

Paper: PMC8282838
